Paper: PMC8252845 (part 44 of 57)
Gene lists read by software from the paper's tables and supplementary files (Rummagene). Names were converted to human gene symbols, whatever the organism studied; row order is not kept.

Column: mmc5.xlsx-TotalGO-Unnamed_477
Caption: Multimedia component 5
Genes (139): RNF123, SHC1, LRIF1, SPRED2, SEL1L, TOB2, CAPRIN1, TSPYL2, MYADM, TRAF6, PROX1, SP1, LDLR, TBK1, CDX2, ABCC2, GPC3, PRKD1, FOXJ3, KLK6, NR4A3, TCEAL1, GATA3, BECN1, MAGEA3, TET2, SLC31A1, MMP14, CDH5, AGO4, PBX1, TET1, HMGA1, PADI2, PCNA, TP73, NCOR2, STAT5B, BRAP, BCL2, NET1, ELOVL1, EIF4G1, NR1H4, PDGFB, SLC16A1, ABL2, PTGS2, ATF3, COL4A2, NR1H3, XRCC5, FOXM1, IL6R, SP7, RELA, TXNIP, SKI, LCORL, TAF9B, CLDN10, ACTR2, ANK2, NFATC2IP, MAP3K7, HSPA8, MAP2K3, TGM2, PEA15, IER2, SERPINB9, PSIP1, GCFC2, FSCN1, SPHK1, CCL5, SPP1, NFIA, MAPK9, GSK3B, PCBP1, PKN2, XIAP, PTBP3, EIF4A2, HTR1B, YAP1, ANG, BRCA2, KDM2A, DNM1L, TRPS1, MCM8, BAMBI, S100A8, FRAT1, SOCS1, TNFAIP3, BMAL1, HNRNPK, POLD1, ACTG1, CASR, APOA5, GPR85, FGF8, TNF, CYP2J2, RNF2, PRKCZ, PROS1, ADAMTS6, FOS, PBX2, NCOA3, STIM1, FGF11, FXN, ACSL1, E2F5, NCKAP1, NTF3, DYRK1A, INPP5J, GPD1, PTPN2, COL5A2, SOX6, CCN2, IMPDH2, AKT2, CHD9, HOXA9, EN2, ZNF493, PTPRF, LNX2, PPM1D, HIF3A

Column: mmc5.xlsx-TotalGO-Unnamed_478
Caption: Multimedia component 5
Genes (134): DACT3, EYA1, YES1, CTHRC1, GRB2, SOX5, ATF4, XIAP, ATG4A, NR1H3, TAB3, NR4A3, ARIH2, MATR3, AGTR1, MAP4K4, IMPDH1, BCL6, MECP2, ITPR1, TAF10, PIK3R1, TP73, SKI, LGR4, MYB, ABCB1, DNMT3B, ROBO1, DEDD, BCL10, ZEB2, NFAT5, RHOA, KSR1, PKN2, STIM1, NUMB, NLK, HSPA1B, KLF12, NRP2, FUT8, RAB11FIP1, FGF8, RAD51, BID, CYP2C8, ANXA1, GSK3B, MTA1, BAMBI, UCP2, SOCS1, FASLG, SP7, COL1A2, IRF5, ZFPM2, CTNNB1, EMSY, JUN, AKT1, XPA, ING5, IER2, SYCP1, TIA1, SOCS4, S100A9, SCO2, EFNA3, AURKB, HNF4G, MEN1, ATF3, HDAC9, MYC, CPEB3, TLE4, RNF2, NKX3-1, E2F6, AXL, CCN1, STK11, CKAP5, CDC27, FGFRL1, EIF4A1, RBL1, IGFBP3, SOCS2, ALOX5, TBK1, TNF, ERCC2, KLF11, SET, GLI3, GPC3, HRAS, TGFBR1, TCF7, SUFU, S100A8, GPS1, COMMD1, SOCS3, EIF4E, DLL1, EDN1, PRKD1, TGM2, SRGAP1, XRCC5, CEMIP, ARHGAP5, BMP1, DEFB1, MTAP, VIM, RBBP4, PSME3, CYBB, CASP8AP2, IRAK1, E2F2, EIF4G1, MRPL18, PADI2, PAX6, RAN, YOD1

Column: mmc5.xlsx-TotalGO-Unnamed_479
Caption: Multimedia component 5
Genes (136): CEMIP2, S100A9, NR0B1, DMAC2L, RORC, ITGA5, PPM1A, MAP3K14, TRAF3, CCN1, CYP8B1, SDHD, HIF3A, NTRK3, SH3GL2, TRIM71, RHOA, HUWE1, CAPRIN1, BRD7, NR1H4, GREM1, NOS3, PTPRD, ABL1, LDLR, CCND3, MYD88, SMAD1, CCN2, APOA5, CREBZF, INPP5F, MDM4, STK11, ANGPTL4, RAB18, HNRNPA3, MMP1, MTA1, CASP8AP2, IFITM5, RAD50, COL4A2, RPL11, BRMS1, RPS6KA4, LDHB, GATA3, CYP2C19, OSBPL6, NRAS, FOXO1, BAMBI, TXNIP, TNF, ATR, ZFP36, BCL10, HSPA1B, DICER1, APAF1, NR4A2, SIAH1, PPP2R2A, MMP3, IRAK1, ADCY9, YWHAG, RAD21, PODXL, RAB12, RUNX2, HDAC9, ANO1, MARCKS, RXRA, MYO10, XRCC5, FOXC1, HMGB1, IKBKE, PAPPA, PIM1, TRAF6, TGIF2, FGG, MUC1, PCGF2, DPYD, ETS1, HNF4A, AKT2, PDGFB, MBNL3, BMAL1, LGALS9, THRB, SYK, RNASEL, KMT5A, HOXB3, NR2E1, TNFSF11, HSF2, NSD3, SATB2, LEFTY2, SOCS3, EGLN1, ACTB, SKI, RELA, CDK8, STK4, ARF4, SIRT7, TRAK1, BMI1, MAP3K1, DND1, TSPYL2, ITGB3, RPTOR, VEGFC, JUN, ILF3, GNAI1, ING5, TNFAIP3, FYRD1, HDAC2, PRP4K, HDGF, CTNNB1, PGR

Column: mmc5.xlsx-TotalGO-Unnamed_480
Caption: Multimedia component 5
Genes (132): SHC1, RAD50, DNM1L, MYLIP, HSPA1B, E2F1, GOLT1A, MTOR, ZNF83, HIVEP2, BIRC5, SERPINB9, TNF, DLL1, FHIT, BCL6, MEF2C, PDE4B, CDKN1A, ESR1, HDAC8, MXI1, PDGFC, CASR, PPIB, XRCC5, DUSP10, RAB11FIP2, IER2, CLTC, DDIT4, ARPC5, PAK2, HADHB, NR2E1, FGA, FURIN, MAF, RAB27A, TRAF7, ADAR, HIPK1, BTRC, TNFRSF11A, EFNA3, IFI27, RPS6KA4, VEGFA, LCOR, KDM2B, IARS1, HOXA1, RUNX2, HSPG2, NFKBIB, YAP1, MEN1, PPP2R2A, SIRT6, DYRK1A, HSF2, PCNA, ENG, ATG4C, GDNF, TOB2, TP73, DKK1, SPIN1, LZTS1, EN2, MYD88, PRKCH, MCM8, NR4A3, MAP3K9, ESR2, KMT5A, MRPS27, CCRL2, PTP4A1, ILK, BTG3, PODXL, MAP3K7, SOX2, FLI1, TTF1, CHD9, JPH2, PRKAR1A, NFIB, CDK8, NR4A2, PRKCD, ZNF611, EXOSC2, H2AX, STAT1, BMP2, PDGFB, EDN1, SATB1, RHOA, ROCK1, MSLN, ZNF217, CIT, PADI2, PRKCZ, DR1, MAPK8, PGR, VIM, FASTK, ZEB2, CADM1, PIK3C2B, TOPORS, EIF4G1, TFAP2A, TCF7, IKBKB, FGB, ITCH, RABEP1, WNT1, BMPR1B, SYK, ETS1, CSF1, LOXL2

Column: mmc5.xlsx-TotalGO-Unnamed_481
Caption: Multimedia component 5
Genes (132): AQP4, RDX, PLK1, PRDX3, NPTX1, DVL1, MCM8, CDC27, PGR, ZNF217, CYP7A1, TTF1, LGR4, SLC11A2, ADAR, TNKS2, CCND3, LCORL, TGFB2, WT1, PRKACB, PAX6, HSPA1B, CIT, HMGA2, PCGF2, NFAT5, HOXB3, FBN1, CAMK2G, PDHA1, KDM4A, TNFSF12, ID1, GRB2, PTPN11, OXTR, CHUK, PTPN1, DUSP10, PDCD10, ANK2, CYP19A1, TTK, ECM1, ABCA1, ERN1, GNAI2, DR1, SIRT6, SYNCRIP, PRKAA1, LEFTY2, CTNNBIP1, VAMP2, CDKN1A, SRC, NCSTN, ELOVL1, PAM, WWC1, SPIN1, IRF4, NFIA, TLR4, ACTG1, FGFR2, RAN, JAK2, HDAC6, HADHB, FOXO1, CLTC, ZNF611, TWF1, BTK, DEFB1, TDG, YAP1, GNA13, ZFP36, CXCL2, RET, KSR1, CXCL12, MTPN, FUT8, FANCA, CTHRC1, TRIM24, CLOCK, BMAL1, SYK, TBCA, INSIG1, ZEB2, AGO1, CCN1, TNFAIP3, CCR6, SKI, NAA10, RARB, CSNK1A1, SLITRK1, NLN, HRAS, RAD50, TIA1, NCAM1, FOXN3, PPM1A, SP1, KDM5B, FLOT2, ING4, MMP1, TBK1, PRKCZ, TOB2, UHRF1, IL6R, ZEB1, SNCA, FASLG, TRAF6, GRM7, HMGA1, P4HB, NR1H3, ESRRA, FZD5

Column: mmc5.xlsx-TotalGO-Unnamed_482
Caption: Multimedia component 5
Genes (132): MEF2C, ANP32A, MYBL1, CSF1, RAD23B, TRIM32, CDX2, PRKCE, PRKAR1A, S100A8, DICER1, ULK1, SLIT3, GATM, BMP2, SPRY1, GNAI3, PCNA, MCM8, WT1, SOCS4, DVL1, ZBTB4, AKT1, NR3C2, EIF4A1, XIAP, NR1H3, SATB2, PTEN, NTN4, UQCRFS1, PRDM1, KMT5A, METTL3, ZNF83, TGIF1, STAT6, HIF1A, FOXP1, MAGI2, PIAS3, HADHB, SPRY2, NTRK3, TGFBR1, MYD88, OLR1, SMC1A, SHANK2, RNF2, TGFB2, BMP7, MTOR, FBN1, CHUK, ABCC2, PAX6, UBE2A, MDM4, NR1H4, IRS2, PTCH1, SOCS3, UHRF1, ROS1, RAB13, PRPS1, SPDEF, ALK, GATA3, TNK2, NOS3, SPRY4, KLF12, PLAG1, BCL2L11, GRB2, INPP5D, SFRP4, LHCGR, ICOSLG, NCOA1, TNFSF13, BRAP, SOCS1, YES1, TDG, PRMT5, ID1, SMURF1, WWC1, RAB14, SRGAP2, SNAI2, ERCC2, FOXP3, SATB1, PER1, TXNIP, CPEB1, RERE, MAP3K1, MYC, RAD50, NR0B1, STK40, HDAC6, HMGA2, HNRNPD, FKBP1B, FAS, FADD, AGO4, ESRRA, SMAD1, PDLIM5, RELA, RAD51, SYK, PPP2R5E, CHD9, POSTN, RAX, NEFL, TP53INP1, REPIN1, TTK, FLOT2, POU2F1, TNKS2, BRCA2

Column: mmc5.xlsx-TotalGO-Unnamed_483
Caption: Multimedia component 5
Genes (133): PTK2, LZTS1, ROCK1, RHOA, CASP8AP2, CDKN1A, ELAVL1, NCKAP1, ERBIN, UBE2A, FZD3, MAP3K7, ARID2, RAX, HIF1A, E2F6, PTEN, CENPF, IER2, CD24, PTPN1, APAF1, ELOVL1, FHIT, TAB2, IL10, JUN, SOX7, CRTC1, DAB2, MYC, PLAG1, PBX1, ADCY9, BCL6, LIN28A, CCL5, COL4A1, DPYSL2, GNAI3, LRRFIP1, S100A9, VEGFC, REL, PIK3R1, NOVA1, MCM8, LDLR, PIAS3, CRKL, YBX1, BNIP3, PPM1D, GLUL, MTDH, EDN1, FASTK, ATF6, YWHAZ, PICALM, IRF9, SIRT7, RNF43, HDAC2, SPRED1, RFX6, PTPN11, DOCK4, MAP3K14, HIF3A, NCOA3, ERN1, PURA, STIM1, MAP4K4, HNRNPK, FBN1, LGALS9, TGIF1, FMR1, DIO1, FZD5, HDAC9, PCNA, NFAT5, CYP11B2, PSAP, RASSF2, MAFB, S100A8, SECISBP2, FOXP3, MTAP, PDIA3, EPHA5, PDCD10, HMGB1, DVL1, NRF1, ATF3, NF1, IGFBP3, RNASEL, FOS, BRCA2, NR0B1, SOX2, ALDH5A1, THRB, SELE, TRIM71, NFATC2IP, CDKN2A, AGPAT2, SPIN1, MPPED2, ITCH, IL25, AKT1, PROX1, FOXE1, NR4A3, PAX6, DKK1, CCDC88A, SREBF1, MALT1, CTNNBIP1, IRAK1, PDGFB, RYR3, SLC34A2, ETS1

Column: mmc5.xlsx-TotalGO-Unnamed_484
Caption: Multimedia component 5
Genes (135): SOCS2, SLC16A1, PRAP1, ARID2, PRKDC, TXNIP, CTHRC1, DTL, SET, ANP32A, PTP4A3, GREM1, PRDX3, TLR4, HTR1B, BMAL1, NEO1, PKN2, JAK2, PAX3, DEDD, PTPN14, TP73, PPARA, HIPK1, MRE11, SNAI3, NR1I2, GATA3, HNRNPK, MTPN, CARM1, ZEB2, ESRRA, STAT1, FOXO4, NCOA3, CDK1, NR1H3, MMP14, ARHGEF2, SLC6A6, HRAS, COPS8, SMAD5, PLAG1, ADAM12, PTGS2, LIN28B, ARPC5, RUNX1, ACTR2, SLC33A1, TNKS2, ITPR1, PBX3, YAP1, GSK3B, HSPA8, FRZB, EPHA2, SNCA, VLDLR, MGMT, ING4, LOXL2, HMGB1, HECTD2, TNFAIP3, NF1, ATR, FASLG, BTK, RAC1, RAB12, RBAK, LDLR, TBK1, KLF11, SMURF1, CXCR2, CLU, NR4A3, PDHA1, TRPS1, DRD1, HIF1AN, NR2E1, RUNX3, FOXP1, IFNB1, CCL5, DNM1L, GDNF, DVL1, PCNA, BCL11A, BMPR1A, VAV3, PRKAR1A, CREG1, IRF2, BRCA1, S100A9, RUNX2, IKBKE, NR0B1, XPA, ILF3, PTEN, PTPN1, TNFSF13B, DNMT3B, CXCL2, OXTR, ITGB1, TLE4, NAIP, BMPR1B, TERT, COL4A1, IFI27, S100PBP, IRS2, BBC3, PCGF2, CDK8, FOXO1, PKP4, PTK2, E2F1, HMGA2, SP7, SMAD3, RCAN1

Column: mmc5.xlsx-TotalGO-Unnamed_485
Caption: Multimedia component 5
Genes (136): TNFSF13B, POSTN, NR1I2, HDGF, SDCBP2, MT-CO2, SOCS3, IRAK1, SOCS2, E2F1, TRADD, TNKS2, SOCS4, SKI, ID1, NABP1, LZTS1, COMMD1, PADI2, CPEB3, PCNA, STK4, CDKN2A, TBC1D2, IER2, KDM5B, ICOSLG, RERE, RBBP4, XRCC5, S100A9, AMOT, NR2E1, ONECUT2, NOD2, SPHK1, CASP8AP2, FOSL1, BACH1, IL6, MYADM, HIF1A, UHRF1, CASP8, DEK, BMP7, ZEB1, SOX6, SMN1, UBR5, RARB, STAT5A, NCSTN, LATS2, NCAM1, EDN1, GATA3, ELAVL1, YWHAG, BMI1, LNX2, CARD10, PKN2, COL5A1, INHBB, KDM2A, TP73, SEMA4D, DAPK3, CPEB2, PAK4, BRCA2, CD40, ARHGEF2, NR0B1, TDG, FOXG1, TLE4, PRDM1, VEGFA, SH3GL2, SNAI2, GPC3, METTL3, SHC1, FOXO3, CYP11B2, SPRED2, PDE4B, IRS2, BTK, STK11, WT1, PROX1, CARM1, PDCD10, ESR1, LIN28A, NR1H3, RPTOR, AKT1, LIMK1, CCN2, HRAS, TPM1, BMPR1A, GDF5, INPP5J, PRKACB, ULK1, SYNCRIP, CTNNB1, CISH, BTRC, TRIM8, PCK1, CKB, MUC1, ZEB2, RNASEL, TNFAIP3, CLTC, JAK2, ESR2, ARHGAP12, RFX6, PBX3, MEF2A, TRAK1, FANCA, BCL2L11, PTTG1, WWC1, ZNF217, SGPP2, IL25

Column: mmc5.xlsx-TotalGO-Unnamed_486
Caption: Multimedia component 5
Genes (133): MYC, PRKCZ, RASSF2, TGFA, TRIM32, EFNA3, WWP1, PIAS3, NR4A2, PMEPA1, NFATC3, SLIT3, TYMS, BMI1, TNK2, SKI, DMAC2L, PAX6, PDGFB, NFAT5, CDKN1A, ITGB3, FOXO1, MRE11, BRCA1, PTCH1, KDM2B, PTHLH, FGFR2, PSIP1, KDM5B, CIAPIN1, GAS1, PIM1, BCL10, MUC1, HOXB3, FOXP1, UHRF1, ECM1, BRCA2, RPS7, CD24, ERCC2, DMD, SCO2, LIMK1, GLI3, ID1, HNF4G, ARHGAP12, CHUK, UBA7, LCORL, INPP5D, BGLAP, DAXX, TNKS2, NFATC2IP, PRKCH, PCNA, DDIT4, IRF7, LHCGR, RXRA, TMED7, SELE, LGALS9, MAP3K7, SND1, DIRAS3, NR4A3, DPYD, STOML2, RASAL2, YAP1, CD40, GPC3, AURKB, CCDC88A, FKBP5, MSLN, ERN1, LGR4, CYP11B2, HDAC2, KLF13, ZNF493, NCOA3, CDC42, ARHGAP19, FOXC1, BAMBI, EPHA2, EMSY, CARD11, FOXP3, DNMT3B, AGPAT2, RAB1B, KDM3A, PHF14, LRIF1, SP7, MTAP, INPP5F, RBBP4, HELLS, LRRFIP1, CLDN10, BMPR1A, CDH5, BECN1, ABL1, EZH2, TBC1D2, SPRY1, ITCH, PGR, PTP4A3, ANG, FOXO4, STK40, FGA, ZBTB11, GREM1, PICALM, NR2E1, ZFP36, NR1H3, JARID2, NR5A2, PPARA

Column: mmc5.xlsx-TotalGO-Unnamed_487
Caption: Multimedia component 5
Genes (130): BMPR2, TFAP2A, TBCA, TRIM68, PTP4A3, APOA5, GADD45A, GPNMB, TMEM184B, GPS1, GSK3B, FASLG, ATF4, SLC26A3, DND1, ANG, TRAK1, GREM1, MUC1, NR1H3, NFIB, KLF6, DRD1, NPTX1, RASSF1, SETD2, ANXA2, HSPA1B, PRDM1, HRAS, ADAR, MBNL3, MAPK8, IFNB1, GATA3, DEK, UHRF1, UGT2B17, NEFL, THRB, BRD7, CTNNBIP1, EIF4A2, BCL11A, TBC1D2, CUL2, MAP2K1, DR1, HOXD8, LASP1, LDLR, ZBTB11, MED13, NEDD4L, CDKN2A, RASGRP1, SOX6, GOLT1A, CREBZF, CASP8, AGO1, MTPN, ANAPC1, SNCG, FOXP1, SUFU, AKT2, TRIM71, HNRNPK, MTOR, PAPPA, NR5A2, SLC11A2, PIM1, MCL1, BMPR1B, PRKCZ, RAB12, FLOT1, HDAC1, VEGFA, PTEN, TNFAIP3, MAGEA2, LRRFIP1, PRKD1, TAB2, ZFP36, CDK3, MYC, NKX3-1, HSF2, SPRED1, TCL1A, TAF10, SIVA1, ONECUT2, CRTC1, PAK2, ACVR1B, ILF3, TOMM20, TP53INP1, FMR1, CLDN1, NR4A3, IL6, HDAC9, PLXNB1, IGF2BP2, MRE11, PIK3R1, YES1, SYNCRIP, PURA, NET1, WNK1, FOXO3, FLOT2, REL, KDM2B, NEDD9, STMN1, GDF5, KDM4A, BMP2, MMP9, RARB, RAD51, IKBKB

Column: mmc5.xlsx-TotalGO-Unnamed_488
Caption: Multimedia component 5
Genes (126): ADAR, ZBTB4, XRCC5, RFX6, IFNGR1, PHF14, PTCH1, CLOCK, DMTF1, BUB1, GDNF, PPIB, CYBB, BRCA1, APAF1, FURIN, RXRA, BCL10, UQCRFS1, STK11, ILK, MAP3K7, MGST2, ARID1A, EGLN1, DAPK1, MAP2K3, VEGFC, DVL1, PCGF2, CD151, PTGS2, VGLL4, FLI1, POLR1H, VEGFA, LOXL2, PLXNB1, IRAK1, SFRP4, UBE2N, YBX1, NEFL, UBQLN1, MORC3, BMP7, VEZT, ATF3, TET3, EIF4A2, FSCN1, SMAD3, MITF, LDHA, FZD5, MYC, TACC3, MARF1, FOXO1, HDAC1, PRKAA1, FCGR2B, HNRNPA3, PROS1, RARB, PDHA1, BNIP3L, MTA1, ZNRF3, ATG5, TTK, NCOA3, PRKCH, TAB2, LCOR, PIEZO1, RAB11FIP2, KLF4, CTNNBIP1, IER2, CHUK, TRAF6, ALOX5, MCM3, PSAP, FLOT1, ABL1, SPP1, VAMP2, ALK, HIF1AN, MMP3, FOXC1, CAV1, WEE1, SNX6, BCL2, BCL2L11, PAX3, EDN1, FGG, ZBTB11, ANXA2, AGO4, SP1, SLC7A6, VIM, ZNF83, ISCU, SMAD4, C1QTNF9, ARL5A, HDAC2, SCAI, TFAM, SYK, MEPE, YAP1, FOXG1, KLF12, FBN1, ELAVL1, IRF4, RAB13, ATF4, BMPR1A

Column: mmc5.xlsx-TotalGO-Unnamed_489
Caption: Multimedia component 5
Genes (130): PPP2R2A, TAB3, LEFTY2, BTRC, FAF1, FSTL1, STMN1, FAS, FGFR2, RAN, IRF7, RNASEL, CHRM1, SUZ12, PER1, DYRK1A, NFIA, HIPK1, NR1H4, NR4A3, LOXL2, PICALM, BAP1, CD24, TFAP2A, ONECUT2, SMURF1, VLDLR, NLN, ANK2, BECN1, NFIB, SLC2A4, MAP3K14, NCAM1, BCL2L1, FOXJ3, LIN28B, TNFSF13B, PTGS2, CAMK2D, KLF12, ACTG1, YOD1, S100PBP, KDM3A, DAXX, FOXO3, FGG, MAGI2, EIF4E, KLF6, FZD6, CLTC, ABCC2, SNAI2, MAP3K12, H2AX, SCAI, CREB1, HDAC8, BMPR1A, EIF4A2, PLK1, ECHS1, VIM, BRCA2, INHBB, CDK1, TLE4, INPP5J, CYP7B1, IL10, PLAG1, ARHGAP5, ERCC2, ZFP36, MEN1, UBQLN1, IL6, TCF21, CD40, IRAK1, SPP1, GLUL, CACNB3, FOXO1, CISH, OLR1, OSBPL6, SIVA1, IKBKB, AR, KDM4A, BMP2, ATG4B, PKIA, HMGB1, UHRF1, ETV1, XRCC5, BNIP3, TLR7, PTCH1, CKB, GPC3, BRAP, BTK, ETS1, PURA, HIF3A, PTP4A3, BSG, ARNT, NR1H3, PRKACB, MXI1, PPIB, ITGA11, PPP1CC, FKBP1B, HNRNPA1, ZNF611, SOCS1, RPS7, TNFAIP3, PBRM1, YBX1, FURIN, EIF3A

Column: mmc5.xlsx-TotalGO-Unnamed_490
Caption: Multimedia component 5
Genes (129): ESR1, ATF6, SP1, RPS6KA4, RORC, CLU, SMAD1, PCGF2, TP73, CEMIP, RXRA, FKBP1B, MMP14, NR4A2, BMAL1, LRRFIP1, RARB, MEN1, PLK1, CCL5, NR4A3, ARHGAP5, PAX6, SFRP4, CYP2J2, CADM1, SIRT6, NR1H4, RBBP4, UBE2I, SOD2, BMPR2, FMR1, GPD1, MAP3K7, IFT38, XIAP, TBC1D14, FOXP1, E2F1, HMGA2, CLDN10, SMAD3, HDAC8, CAV1, FBXO31, CEP83, POSTN, BTRC, MYC, HLA-G, PGR, MTAP, PDHA1, TGM2, DR1, RBBP8, CPEB1, TGFBR1, GADD45A, LATS2, ID1, STAT6, SYNCRIP, SRCIN1, ARHGEF2, ANXA1, TNIP2, FOXO3, IRF4, PRKD1, EPHA5, TBC1D9, WT1, TGFA, CHEK1, BTK, CIT, CDK1, DKK3, CCL20, PSIP1, TDG, FASLG, CDX2, TM6SF1, PKIA, FOXJ3, BNIP3, FGFR3, CKAP5, ZNF493, MAP3K9, DVL1, PPP1R10, ATG4A, SERPINI1, TERT, DCUN1D2, FGFR2, IRF9, FCGR2B, DUSP10, KLK6, TWF1, CD40, CARM1, PPM1D, ERCC2, PRPS1, UHRF1, ADAM12, COL10A1, IRF2, AXIN2, TP53BP2, LGALS9, CRKL, TFAM, YOD1, NR0B1, SRC, IFI27, ERBB4, HIF3A, TCEAL1, MMP9, IRF5, DAPK1

Column: mmc5.xlsx-TotalGO-Unnamed_491
Caption: Multimedia component 5
Genes (127): NFIA, CREB1, MAGEA2, ADAMTS6, GPC5, PIAS3, AXL, SPRY2, TCF12, TLE4, MTA1, MAP3K9, MMP9, ILF3, FURIN, SET, SIRT6, PDLIM5, SKI, RORC, HADHB, LRIF1, GPR137B, PKN2, TBC1D9, SREBF1, DMD, HLA-G, PLAUR, PTCH1, GPS1, CNR1, CASP8AP2, S100A9, STAT6, ABL1, KLF4, MSC, PCGF2, NAA10, ATG12, IL10, RUNX3, THRB, SOCS1, KLF6, CSF1, CCNL1, MRE11, PIM1, TAF9B, HIF1A, CHUK, PRKCD, PBX2, PPP2R5E, RAB12, TAF10, TYMS, NR4A3, TET1, SRC, LGR4, INPP5J, CXCL12, STK4, CLDN1, PRKAA1, JUN, IGFBP3, IGF1, BTK, ZEB2, MRPS27, ATG16L1, SDC4, DRD1, KLF11, BCL2, KDM3A, COPS8, NKX3-1, FZD6, CCNG1, PDIA3, MYC, DYRK2, TRIM71, TGFBR2, FLOT1, MEF2A, TBK1, BRCA2, MAPK7, LATS2, CYC1, MAF, RGS5, NLK, ADAM12, YES1, GRB2, SULT1A1, DNM1L, DAPK1, COMMD1, POU2F1, PTK2B, TP73, RBFOX2, NR1H3, ILK, TCF21, PCNA, TRPS1, CCN2, ACTB, PBX1, CD24, FOXM1, MRGPRF, UBA7, TGFB2, CDX2, SPRY1, NR1H4, TTF1

Column: mmc5.xlsx-TotalGO-Unnamed_492
Caption: Multimedia component 5
Genes (131): FANCA, PTGER4, PDLIM5, KDM3A, CXCL12, STK4, SMAD5, CENPF, E2F2, ITCH, PEA15, PDE4B, BMI1, PROS1, IRF4, TCF4, IFNB1, MAF, PRKACB, DNAJB11, DNM1L, GATA3, SOCS3, SUFU, FOXP1, TRAPPC2, ITGB3, MYB, POLD1, RUNX2, BDNF, FBN1, PPP1R10, ILK, PPP2R5E, MAP3K5, SLC39A8, PTPRD, TOMM20, MITF, AR, BSG, PLAU, CCND3, SMAD1, ABL1, NRF1, PPM1A, BTK, SRCIN1, CYP2C8, IRF7, SKI, GRM4, EIF4E, ERBB4, PURA, PDIA3, PRKD1, TWF1, CREB1, PRKAR1A, CDKN2A, TRPS1, CCRL2, UBE2N, PDGFA, ZFP42, ELF5, KMT5A, FXN, CCN5, XIAP, PDLIM7, EXOSC2, IL10, SDC1, TCF21, TFEB, DMAC2L, TRAF6, MTDH, LGR4, EYA1, ATF6, LAMP1, NR2E1, CRKL, JAK3, HDAC6, CPEB1, INSIG1, MTAP, FMR1, SMN1, MMP3, RUNX1, ANGPTL4, BNIP3L, ESR1, SIRT7, BMP7, SYCP1, CHD9, RPTOR, CPEB3, TGIF1, TNFRSF12A, RBFOX2, PRKCZ, IMPDH2, CAMK2D, FOXE1, TXNIP, HNRNPA3, NR4A3, RBL1, SPRY2, WWC1, PTX3, TET1, HDAC1, CD24, CARD11, MEF2A, SERPINB5, YAP1, NEDD4L, FOSL1, S100A8, AKT2

Column: mmc5.xlsx-TotalGO-Unnamed_493
Caption: Multimedia component 5
Genes (129): ZNF217, ATG7, GLI3, PIK3CG, PDGFB, NUMB, CDKN1C, ZNF248, MAGEA2, TNFSF11, BMP7, MTDH, RUNX1, FOXP1, COPS8, ANO1, BMP2, CDK8, H2AX, CXCR4, CD24, RORC, GATA3, GPS1, MTA1, EDN1, IGF2, WWC1, SLC11A2, ITCH, S100A9, SERPINB9, SPRY4, BIRC5, JAK3, FGFR3, ABCA1, JUN, FOXM1, PRKD1, PLAG1, JAK1, ING4, CDC7, CCN2, GRM7, TBK1, BCL10, MORC3, JPH2, HRAS, GOLT1A, PAX3, DIRAS3, CREG1, CCND3, ELN, FSTL1, KPNA4, NFAT5, UHRF1, KDM4A, GREM1, HDAC9, HIPK1, SRCIN1, RNF123, STK4, HDAC6, TSPYL2, SNCA, TMEM92, MED13, E2F6, ENG, ZFP36, ATF6, SH3GL2, IRF2, FKBP1B, MYBL1, CYP2C19, DLL1, PDCD10, PA2G4, BDNF, PTPN14, CD1C, ANXA1, AKT1, PRKCZ, ACVR1B, PSIP1, IRAK1, RAB1B, DAPK3, PTPRD, TMEM64, DDIT4, CYC1, FGF8, CSF1, NPAS3, LDLR, ZNF513, MUC1, CEMIP, SMAD1, TCF7, RFX6, PPIB, ITIH5, CXCL5, TGIF2, PPM1A, SMAD3, ALK, TGM2, PCGF2, PKP4, ETS1, MCL1, CASP3, BRCA1, RBL1, CTNNBIP1, HDAC8, PIK3CD, FBXO11

Column: mmc5.xlsx-TotalGO-Unnamed_494
Caption: Multimedia component 5
Genes (124): SDC1, IGF2, TRIM24, PIK3R1, MTA1, HIF3A, CYP7A1, XRCC5, FLOT2, FYRD1, ATG5, TICAM2, SPRY2, DTL, BMP2, SEMA4D, LAMP1, MRPS27, TREM2, PTP4A3, TXNIP, FZD3, SOCS6, HDAC2, PRKCD, NPTX1, CPEB3, ATG4D, TTK, CCL5, NKX3-1, HDGF, SMN1, CRTC1, PDGFA, PADI2, SP7, RAB1A, PTBP3, CDC40, MDM4, CSF1, CIT, YBX1, GADD45A, DNMT3B, HOXA1, DAPK3, UPF2, EDN1, DKK1, SERPINI1, SRC, RUNX2, MAF, RASGRP1, ING5, CDKN1A, TNKS2, PRKACB, NR3C2, TGFBR2, PRPS1, PTK2B, MEF2A, BGLAP, MUC1, JAK2, SLC33A1, COL5A2, PTTG1, SLC2A1, PKN2, CCN2, SNAI2, FOXC1, EPHA5, CCR1, BTRC, TGIF2, RASSF2, AGO1, DLL1, AKT1, CARM1, JPH2, MET, NOD2, FGFR1, FANCA, RNF183, TDG, CDK8, NEFL, ITGB1, FXN, RET, SOCS3, CTHRC1, PLK1, SNCA, ARID2, VEGFA, GLI3, SPRY3, FOXP1, CTNNBIP1, RERE, EYA1, P4HB, BACE1, ZEB2, MAGEA2, TAF9B, RPS6KA4, TRIM32, DNMT1, CLOCK, NCOR2, DYRK1A, ERCC2, DVL1, RAX, MYC

Column: mmc5.xlsx-TotalGO-Unnamed_495
Caption: Multimedia component 5
Genes (123): CCDC88A, ADAR, LEFTY2, CPEB2, TTF1, PSIP1, FGFR1, BAMBI, ZNF513, GCFC2, KLF15, ACTR2, STK40, NR4A3, CALCR, NR1H4, BMF, LRRFIP1, GNAI3, NEFL, IL12A, WASF3, LCOR, MRPL18, RAB14, DR1, PSAP, EFNA3, MYB, PEA15, SOCS6, CCND3, ADCY6, ZNF217, HUWE1, WWC1, PKP4, BCL10, CTNND1, ARID2, TGIF1, HDAC9, RERE, MXI1, TAB3, CYP11B2, ATG4C, PTPN1, EIF4G1, CHEK1, FOXN3, SOCS2, PPM1A, BCL2, NR2E1, NR1H3, DVL1, JAK2, TLR4, SOX6, TNK2, TRAF3, FADD, GADD45A, SPDEF, GRB2, ACTG1, SLC2A1, POR, NCOA1, FOXJ3, RBAK, PDGFB, NFIB, ARIH2, SEMA4D, IER2, ZFPM2, MAP2K3, FXN, KDM5B, IL10, PRKCH, CCNL1, MECP2, SRCIN1, ZBTB4, INTS6, ITGB1, ATG7, SDC4, TGFBR1, FOXC1, ADAM9, ENG, OLR1, PRKD1, STAT6, ZNF493, RARB, GNAI1, BSG, FOXO1, HELLS, P4HB, EIF3A, HSPA8, AGO4, PIK3CG, MYBL1, YAP1, TDG, LZTS1, NF1, PIK3CD, NFATC3, LDLR, PIAS3, FAS, LDHB, HIF1A, SLC39A8, PTEN

Column: mmc5.xlsx-TotalGO-Unnamed_496
Caption: Multimedia component 5
Genes (122): ZEB2, SRGAP1, SP1, SMARCA4, MAFB, LSP1, NPNT, SOX7, MAP3K14, ROBO1, POLR1H, NR0B1, WASF3, PLAU, TOB2, SREBF1, TRIM68, JUNB, AGO1, G3BP2, APAF1, POLE3, PIK3C2B, UBE2C, PTX3, SKI, REST, NFIB, RHO, VSIR, UBE2A, GDNF, BID, MAP2K7, NR5A2, EPHA2, TREM2, CHUK, HOXA9, CASR, UHRF1, ATG16L1, CHD9, SOX6, IRF4, FOXC1, FOXN3, GPNMB, LDHA, MMP1, PRKG1, TGFB2, PSMD9, JMY, IFT38, MECP2, SPDEF, SEMA4D, NFIA, PIK3CD, MCL1, IRAK1, BRD7, NCOA3, NKX3-1, KDM2A, TNKS2, EIF4G1, MTPN, HPSE, TAB3, ADAR, TCEAL1, FAM91A1, XRCC2, SLC11A2, SGPL1, BCL11A, LCORL, ST3GAL1, SOD3, MRE11, CCDC88A, FGFRL1, RPS6KA4, ERCC2, PIAS3, CAPRIN1, ISCU, ITIH5, HDAC6, RBBP8, TBC1D2, STIM1, IMPDH1, MEF2C, PCGF2, MTA1, EFNA3, PDGFA, IL6R, SNAI3, HSD17B1, OSBPL6, TSPYL2, CSF1, RAB23, TGFBI, PICALM, PDIA3, MAP3K7, MBNL3, TFAP2A, DPYSL2, IL6, TGIF1, HDAC2, CYP19A1, HSPA1B, TP73, PTCH1, GLUL

Column: mmc5.xlsx-TotalGO-Unnamed_497
Caption: Multimedia component 5
Genes (119): GRB2, DRD1, FAS, SMARCA4, SND1, GSTP1, NR0B1, XIAP, RASSF5, BCL11A, FOXC1, STK40, PURA, SMC1A, DTL, ROS1, BCL2, PTPN11, PDLIM7, CCNE2, TF, PTPRF, IKBKB, LIN28A, DKK3, RNF123, NR1H4, CYP8B1, ARHGAP12, PTEN, SIAH1, HSF2, PTPN2, CSNK1A1, ARHGAP5, BMPR1A, FOXG1, IGF2, HOXA9, SET, IL6R, THRB, TNK2, PHLPP2, PBX3, PIEZO1, ADAMTS9, MXI1, FMR1, SKI, CPEB3, TCF7, DMTF1, MAP3K12, RUNX1, VAV3, RPS6KA4, ZBTB11, GRM4, SOCS1, CYP2J2, MYC, MEPE, MGMT, P4HB, SOX6, MAP4K4, WT1, ACTR2, BRMS1, SNAI3, PRKCZ, CDC42, NRF1, PCNA, VLDLR, ECM1, POSTN, PADI2, DEFB4A, FKBP1B, ABCB1, PIM1, SRGAP2, SYK, CACNB3, RAX, HDAC6, RAD51, MAFB, RELA, CCR1, HMGB2, HOXB3, LIMK1, BTK, CISH, BRCA2, IRF4, IRF7, FOXP1, NFIB, CASP8, BAG1, CUL5, TERT, LCOR, MMP14, AKT2, ULBP2, CNR1, CYP7B1, DNMT1, CAMK2G, EMSY, STK4, TAB2, CXCL12, FLOT2

Column: mmc5.xlsx-TotalGO-Unnamed_498
Caption: Multimedia component 5
Genes (122): SOCS6, BRMS1, CCL7, ANG, IL25, PRDM1, MAP4K4, NRP2, CREG1, HDAC6, SECISBP2, MALT1, LGR4, ARID2, YES1, TRIM24, TNFRSF11A, ARHGAP19, CADM1, KLF15, RAB11FIP1, BCL6, SMAD3, NFYC, CD40, UBE2I, GPS1, DAPK1, PRKCZ, COMMD1, TP73, CDX2, FGFR2, DHFR, GPD1, MARF1, UCP2, TRIM8, IRF2, ALK, ILK, PBX3, GSTP1, KDM2A, NFIB, FHIT, MDM4, RAB13, CACNB3, BNIP3, BRCA2, REPIN1, MRGPRF, PTK2, CCND3, PTPRF, MYO10, KLHL5, FBXO8, NR4A3, MAPK7, RET, RBBP4, PCNA, NFIA, RNF123, TAB2, PTGS2, PBRM1, IFNB1, NR1I2, SOX2, ITGB1, PAK4, IRF4, NOD2, MAD2L1, FOXP1, PTHLH, CDKN2A, DNM1L, ATR, CREBZF, FGFR1, PMEPA1, EIF4A2, RPS7, RAB23, ABL1, LATS2, FOXO4, ZNF83, THRB, ETS1, LOXL2, SOD3, RAB18, POMC, DNMT3B, HDAC8, TRAF7, XRCC5, SYK, SH3PXD2A, NEFL, SPP1, TOB2, NLN, SYCP1, PROS1, TNFSF11, NCOA3, L1CAM, ENG, ZNF254, FOXG1, MYBL1, MAP3K9, ATF4, NKIRAS2, JUN, ADAR

Column: mmc5.xlsx-TotalGO-Unnamed_499
Caption: Multimedia component 5
Genes (118): GPC3, ENG, CYBB, ATR, CDC25A, IGFBP3, DRD1, CXCR2, WT1, S100A8, HDAC2, IRF4, RDX, FAF1, CDX2, PTPN9, EXOSC2, IL6R, RNASEL, VEGFA, AXL, GATA3, CAV1, CDK3, COL4A1, RAC1, ONECUT2, RUNX2, BCL2, OXTR, NTF3, RAD51, CAMK2G, FGG, UBE2I, TDG, NFATC3, NR1I2, YOD1, SNAI2, STAT5A, SDC1, ZFP36, CDKN2A, STK40, SELE, XIAP, PIK3C2B, ELOVL1, RHO, BNIP3, BMAL1, HPGD, TNFSF11, HIPK1, CHD4, TRAK1, TFRC, IFNB1, DNMT3B, CPEB3, FOSL1, PIM1, SREBF1, KDM3A, CCR6, CYP2C8, ZNF28, DR1, ELF5, DHFR, ILK, SPIN1, CREBZF, KLF13, SMAD5, LIMK1, LOXL2, AGO1, EIF3A, LGALS9, ATF4, HNF4A, ANP32A, PLXNB1, GPS1, GPD1, UBA7, PKN2, DMAC2L, FHIT, ABL1, GRB10, GDF5, ERCC2, SKI, MEF2C, ATG12, SRC, MAPK9, HNF4G, LGR4, CSNK1A1, MAGEA2, COL4A2, AKT1, RAX, ANXA2, FLI1, RPS7, OSBPL6, PSMG1, MAP3K9, BMPR1A, CCL7, SLC11A2, ALOX5, PTGS2

Column: mmc5.xlsx-TotalGO-Unnamed_500
Caption: Multimedia component 5
Genes (118): WASF3, SREBF1, SH3BGRL, TBK1, GRIA2, JUN, RAB1B, S100A9, HMGB2, TRIM68, CAV1, PRPS1, RASAL2, PKN2, PRKD1, PCK1, ZFPM2, TLR7, ULK1, SETD2, E2F5, TRAK1, EDN1, SGPL1, PRMT5, GATA3, CDX2, E2F6, PODXL, ZFP36, ZNF561, PRKCZ, AGTR1, ETS2, NLK, NR1H3, TTK, SERPINH1, ANGPTL4, SRCIN1, S100A8, CD40, STIM1, LRRFIP1, NTF3, FCGR2B, LIMK1, CDK1, HSPA8, DAXX, SNAI2, MEPE, GOLT1A, CLTC, SDC1, DYRK1A, TRIM71, ATF4, FGG, FLI1, HDAC1, CIT, PLS1, THRB, MAP2K1, PDGFC, NFKBIB, CYP2C19, BRCA1, IRS2, GSTP1, CASP7, PLAUR, FASLG, PSIP1, AGO1, CDH5, NR5A2, RAB27A, PTTG1, RASSF1, RORC, MECP2, PTPN11, PDE4B, BCL10, AXL, PRKAA1, ZEB2, CD44, SMAD1, CEMIP, RAC1, BMP2, ID1, ADAMTS9, ACVR1B, PKP4, PIAS3, GRB2, BNIP3, CDC42, AKT1, ANP32A, TET1, PTPN1, UPF2, SULT1A1, ESR2, CASP3, CARD11, TOPORS, JARID2, SELE, PRKCH, KDM4A, MUC1, AQP4

Column: mmc5.xlsx-TotalGO-Unnamed_501
Caption: Multimedia component 5
Genes (117): TNFSF13B, PRKCZ, DVL1, SP1, GRB2, RNF183, PTPRD, BIRC5, NR1I2, LOXL2, SLIT3, ATG16L1, GNAI2, SEL1L, CASP8AP2, PRKCH, SFPQ, SCAI, GNAI3, MTA1, CPEB1, MYADM, EDN1, PRKAR1A, E2F6, FZD6, BCL6, ENG, KDM2A, HELLS, BCL10, RXRA, RUNX2, PRKACB, MAFB, ING4, PLS1, ZNF83, TET3, ANG, S100A9, RPL11, MAD2L1, SOCS3, PTK2, ACSL1, GRB10, TNF, TRAF6, IFNGR1, CARD11, RICTOR, NKX3-1, RASGRP1, BRMS1, ALK, NFATC2IP, CYBB, ILK, FGG, NPAS3, PLAUR, MYLK, ADAM9, MAGI2, CD44, CLOCK, TAB2, SRC, ITGB3, CAMK2D, ZNRF3, WNK1, MMP9, RAB12, FOXO1, RAB14, CDK8, MAP3K7, DICER1, BMPR2, FUT8, S100A8, FOXP3, YBX1, NRF1, MAPK8, ELF4, MALT1, TAB3, CD276, HDAC1, SOX5, DDR1, GPC3, KMT5A, FASLG, SULT1A1, PTK2B, SPRED2, CDH5, BAP1, MAF, CDKN2A, MYC, CDK19, CCR6, KSR1, CHD9, TNKS2, GREM1, PIEZO1, PRKCD, MUC1, ATF3, HIPK3, BUB1

Column: mmc5.xlsx-TotalGO-Unnamed_502
Caption: Multimedia component 5
Genes (115): RAB1A, PROP1, BCL2L1, NR2E1, ARIH2, DHFR, OLR1, FGFR3, RPS6KA4, ETS1, RAD50, MBNL3, BRD7, GSK3B, LOXL2, TAB3, NTRK3, PDCD10, KLF4, TET1, CTNNB1, AKT2, MEN1, NEO1, HPGD, LZTS1, EMSY, SIVA1, RBBP4, POR, ABL1, ID1, DICER1, PDGFB, RARB, CYP7A1, FOXC1, BRCA1, CARD11, PBX3, IRAK1, SLIT3, ZNF611, SYCP1, YAP1, BASP1, SATB1, NRP2, PTGS2, COL3A1, VEGFA, CCL7, SCAI, SMAD1, PRKACB, NFAT5, PRKG1, ZNF217, DCUN1D2, S100A9, ERCC2, IFNGR1, MYLIP, PPM1A, HNRNPD, LDLR, JAK2, FOXO1, FBXO11, INTS6, IRF5, CPEB1, AR, CAMK2D, VEGFC, MAP3K1, ATF4, LIMK1, POMC, TRPS1, ABL2, TLR3, REG4, FANCA, PRKCD, IRF2, DYRK1A, GCSAM, CACNB3, CCL20, HDAC8, CXCL12, SLC39A8, SEL1L, CCNF, HNRNPK, RAC1, TFAP2A, POU2F1, TNF, EZH2, MCL1, SNAI2, FKBP5, PTEN, FOXJ3, TP53INP1, CDKN1A, SP1, NR0B1, ANAPC16, IRF7, SOCS1, CDK8, SMAD4

Column: mmc5.xlsx-TotalGO-Unnamed_503
Caption: Multimedia component 5
Genes (116): FGG, ANG, AKT2, SATB1, STAT5A, TTF1, RBBP4, BRCA2, ATF6, PCNA, SPP1, DAB2, CYBB, ISCU, NTF3, HMGA2, TCL1A, SIRT7, WWC1, PDCD10, TNK2, ERBIN, ECM1, SOCS1, PADI2, COL4A2, NFIB, GRIA2, FGFR3, SLC11A2, PAX3, ARID1A, BMP2, FLOT1, ABCB1, ZNF248, ATF3, TDG, MEN1, TFAP2A, TLE4, SP1, CD151, COPS8, SIRT6, NR4A2, SDCBP2, RBBP8, ONECUT2, SIAH1, AR, SET, RFX6, STIM1, YWHAZ, ROCK1, PTTG1, CREBZF, HMGA1, ATG4D, ESRRA, KREMEN2, NUMB, NAA10, PTCH1, SRC, GPD1, CASR, LIN28A, TNKS2, UPF2, PTK2B, FADD, STK11, WWP1, BCL2, LZTS1, NCOA3, RDX, ZNF611, AXIN2, ERCC2, ZEB2, SLC6A6, CREB1, ZNF254, PRP4K, YAP1, DMTF1, CXCR2, UBE2A, UHRF1, RNASEL, RBL1, FOXQ1, GADD45A, NCKAP1, PPP1CC, NR2E1, LCORL, NR0B1, CSF1, DIRAS3, CTHRC1, ACTB, TAF9B, VAV3, TGFBR2, PDGFC, DPYSL2, TCEAL1, HIPK1, YBX1, PIM1, TXNIP, IRF9

Column: mmc5.xlsx-TotalGO-Unnamed_504
Caption: Multimedia component 5
Genes (112): SOCS2, HERC4, HMGA1, PIAS3, ROCK1, YAP1, NCOA1, ARIH2, MEN1, HELLS, IGF1, BMPR1A, RICTOR, PRKDC, HDAC1, TERT, CHEK1, RHOA, PAPPA, INSIG1, TRAF3, TBK1, NEDD4L, HIVEP2, IER2, MYB, CDKN2A, SYNCRIP, FLI1, TCF4, FLOT2, HNRNPA1, RXRA, PTK2B, PURA, TAF9B, CCN2, XRCC5, BRCA2, SIX2, LGR4, GATA3, MCM8, PIK3R1, PRDM1, HIF1A, SOX7, PIM1, CLTC, LIN28B, ATG16L1, TGFBR1, AXL, STAT1, ALOX5, DVL1, HMGA2, PBRM1, IRF4, HOMEZ, EZH2, FRAT1, LCOR, RELA, BMI1, WWP1, TRADD, MEF2A, MARCKS, ACSL1, IARS1, SLC2A4, IFNB1, MYLIP, RTN4, BCL2, ROBO1, PPP2R2A, GLI3, GPNMB, TET1, VLDLR, SIRT6, FOXJ3, L1CAM, STK4, TOPORS, CXCL2, REST, RAD51, ATG5, ATF4, PTP4A3, JMY, TBXT, P4HB, DKK1, MAP3K5, SOCS1, PBX2, IL34, RASSF1, SIRT7, RBAK, CYP7B1, SATB2, SET, UBQLN1, MYC, PTEN, AKT1, HDAC6

Column: mmc5.xlsx-TotalGO-Unnamed_505
Caption: Multimedia component 5
Genes (115): CIT, STK40, TGIF1, RBL1, ERN1, VLDLR, MYC, PPP2R5E, PRDM1, UGT2B17, PEA15, PTPN2, ITGB3, ACTG1, CD44, DR1, TRIM71, MGMT, ATG7, HDAC1, LRIF1, MYB, ZNF611, LCORL, CTNNB1, HDAC8, NOVA1, PBX2, XRCC5, MAP3K7, TLE4, TNIP2, ANK2, DVL1, SPHK1, SAP30L, IFNB1, NLN, CD1C, LDHB, PIK3CG, RDX, CAPRIN1, RAX, FAF1, NCOA3, FOXE1, DDR1, SPRY4, CEMIP, RARB, ST3GAL1, PSAP, SOCS6, TLR3, EDN1, PGR, LOXL2, ANGPTL4, SIRT6, FGFRL1, CCND3, MRGPRF, BCL6, TLR4, POLR1H, RASAL2, KIF26B, KDM2B, KLF6, ABL1, ZEB1, NAIP, FASN, PTGER4, SIRT7, DYRK2, JARID2, MAPK7, SNCA, CD40, SATB2, RUNX3, TNFAIP3, STX16, ZNF493, BRCA1, HIF1A, TBK1, CLTC, FUT8, NFIA, CARD11, UBE2C, PDGFC, DEFB4B, SOCS3, AKT2, BMPR2, SFPQ, BRPF3, MTPN, ELAVL1, NR4A3, HSPA1B, JAK3, SLC11A2, TNFSF11, NR0B1, FGG, CDX2, GATA3, CDK1, SMAD3, SDC4

Column: mmc5.xlsx-TotalGO-Unnamed_506
Caption: Multimedia component 5
Genes (120): RAD51, NR0B1, CADM1, CNR1, ERCC2, SOCS4, FOXQ1, FGFRL1, OSBPL6, RAB11FIP1, GPR85, PDGFB, CXCL2, UBR5, XRCC5, PA2G4, STOML2, RTN4, CDK1, FASLG, STK4, FOXE1, ENG, RAB27A, ALK, SMAD1, RNF183, HMGA2, HADHB, AURKB, EXOSC2, LOXL2, BCL2L11, EFNA3, TFAM, MTDH, CAPRIN1, BMPR1A, TCF7, FOXO3, GSTP1, YES1, VEGFC, UHRF1, XIAP, EIF3A, XPA, TNF, CREB5, DNMT1, NFIA, SNAI3, DEK, ATG4B, GATA3, GNAI3, SPRY1, RAD23B, ERBB4, ARID1A, PDGFA, MMP9, INPP5J, SH2B1, MEN1, FOXO1, IRS1, GPS1, LDLR, SHC1, SOCS3, NLK, HOMEZ, FKBP1B, SCAI, RCAN1, MTHFR, BIRC5, TGIF2, INPP5F, GRB2, BRD7, TRIM8, PSIP1, SGPL1, LIN28A, NR4A2, RERE, IGF2, ELF5, VSIR, PCGF2, SYNCRIP, UBTD2, PTCH1, NAIP, HDGF, UCP2, ABL2, CTNNBIP1, PPP2R5E, CRTC1, SRC, NABP1, BACH1, FOSL1, WNK1, SYK, ROCK1, KLF4, PPARA, SMAD5, PKN2, SPDEF, ZNF83, EDN1, JMY, FANCA, ARID2, NTRK3
